Paper: PMC13778085
Gene lists read by software from the paper's tables and supplementary files (Rummagene). Names were converted to human gene symbols, whatever the organism studied; row order is not kept.

Column: Table_1.docx-2-Gene
Genes (11): CA9, GPX4, FASN, SLC7A11, LPCAT3, SCD, GCH1, ACSL4, GAPDH, AIFM2, SREBF1
